Paper: PMC10823268
Source: Rummagene, which extracts columns of genes from supplementary tables. Genes are given as human symbols even where the study used another organism, and not in the table's order.

Column: CAS-115-310.nxml-TABLE_2-Gene
Genes (6): ARID2, CCR4, NDP, NOTCH1, PIK3CD, TP73

Column: CAS-115-310-s001.xlsx-Table_S5-Unnamed_1
Genes (6): ARID2, CCR4, GPR183, NOTCH1, PIK3CD, TP73
